Paper: PMC10925013
Gene lists read by software from the paper's tables and supplementary files (Rummagene). Names were converted to human gene symbols, whatever the organism studied; row order is not kept.

Column: 12967_2024_Article_5021.nxml-Table_1-Gene_name
Genes (23): ARPC1B, MICAL2, CAPZA1, INF2, ACTN1, DCTN2, TRIOBP, ARPC5, ACTR3, ARPC1A, DCTN1, ACTR6, ARPC3, CAPZA2, ACTR8, ARPC5L, ARPC2, ARPC4, MACF1, ACTA1, CFL1, ACTR2, CAPZB

Column: 12967_2024_5021_MOESM6_ESM.xlsx-11-node_name
Genes (643): NRP1, SPINT2, ENG, GBP1, TOMM20, CD81, UBE2J1, DDAH2, HLA-B, MXRA8, CRELD2, COL2A1, TYK2, SUPT6H, TRAPPC2B, WASHC5, SEMA4B, VTA1, CYP24A1, VPS33A, COX16, VPS11, OLA1, MRPL44, TRIP13, PAPSS2, IBA57, GPI, PHF19, SYPL1, TMEM205, CARS1, HEXB, MAVS, FTH1, RRM2, PARP14, SLC44A2, TFPI2, RALY, COL6A1, ECHS1, SMAD3, SLC20A1, GNA12, MAGOH, NSMCE1, WASL, SYNE2, ILK, RUFY1, TAOK3, PLEKHA5, KEAP1, UNG, SURF1, CYFIP2, SMARCD1, MTDH, RPS20, TMED3, POLR2L, PYCR1, DERA, EEF1A1, CENPO, OGT, MYO1E, UMPS, PTPA, MRPL24, RAB1A, FLNA, GLB1, FHL2, PSMA1, PLAA, ZNF3, EDIL3, RMDN3, GNAI1, POLG, CAMK2G, KDM2A, MRPS11, ARPC2, MAP1LC3B2, RNF149, INPP4B, COX17, FSD1, COTL1, SMPD2, EEF1D, RALGAPB, LDLR, TAGLN, PUF60, SRRM2, ANAPC5, ITGA3, PWP2, LSG1, USE1, PIP4P1, QSOX1, DNAJA1, MTIF2, LOXL2, ATP2B4, ACTL6A, FKBP3, PKN2, HAT1, CENPH, SULT1C2, DDX39B, TNFAIP1, RALA, HPRT1, WASHC4, BMS1, ATP6AP2, DNMT1, NUP160, TRAPPC8, JAG1, SCO2, BRAP, EXOC1, TYMS, CLMP, PSMC5, CLIC4, EPCAM, HLA-A, DHRS7, TEX10, ANAPC4, NDUFA9, WDR75, MT-ND5, HNRNPF, TSN, RPL13A, TBL1XR1, PATJ, RAB2B, ATP6AP1, TMX2, ATG9A, RUNX2, IL6ST, EXOC2, DNAJC7, SPPL2A, MYH4, ATP6V1D, TMEM201, FAM50A, SAP30, USP9X, CTDNEP1, SMS, HIP1, LBR, SMARCD2, H1-4, OTUB1, COL4A1, TUBB, RPS27A, ILF2, USP22, SF3B5, TTC21B, PSMD9, TMED1, TOP3A, INF2, HMOX1, PRDX2, IDH3A, PRPF19, AHNAK2, ZNF24, EPHB1, ALYREF, MRPL23, ALDH16A1, PDCD10, PIP4K2B, VASP, PRPF6, SLC6A6, CKAP5, TAF10, PCID2, LGALS8, SMU1, UBXN6, BCAS2, IQSEC2, MT-ND1, FUBP3, SLC16A3, PIP4K2C, EIF2AK2, PUM1, AIP, CCN2, LTBR, RAP2B, KDM1A, B2M, COQ9, EDF1, PRPF40A, CMTR1, EIF3M, MACROH2A2, SQLE, BAX, ZFP91, CHSY1, EEF1G, ECE1, WDR48, MAPKAPK2, KANSL2, INTS14, COL4A2, NUP50, PRPS2, OXSR1, RBM12, UBP1, NOL11, MRPL42, RO60, PPIG, PIK3C3, NUP58, ZC3H13, UTP4, LRRC8E, EFHD2, SNAPIN, LRRC8A, CUL1, SDC1, SF3A3, NDUFS3, SKIC3, ZFYVE21, RPL19, BCL2L13, S100A8, PWWP3A, PES1, ATP5MF, MARS1, NAA15, TGM2, WDR18, YEATS2, NUP210, INO80, NIPBL, DDAH1, SEPTIN10, NDUFB8, MTA3, TUBA4A, NDUFS5, CD274, CENPV, OSTM1, TMEM209, ABHD11, CD320, SAR1A, GTF2H1, CAVIN2, VPS13A, ORC5, BAIAP2, YME1L1, RAB1B, TTYH3, PVR, RCN2, STXBP6, KHSRP, IGF2BP1, SGF29, ATP6V1C1, DAPK3, TWSG1, PIK3C2A, PARD6B, MOSPD2, CLCN7, CAPN2, ADISSP, CSK, SMARCAL1, FN1, MFF, FUBP1, MGMT, UQCC1, NDRG1, GTF2H4, ATP1B1, COX19, ALDH4A1, NUMA1, CD63, FOLR1, ARCN1, TST, CCZ1, SCML2, TBC1D10A, ATR, MEF2D, NUP54, LTA4H, RIOX2, ISOC2, NAPG, NFKB1, IL4I1, ARFGAP3, CHTOP, HEATR1, AMIGO2, DTNB, FRMD6, MRS2, MYCBP, WDR20, PRKCA, CTNNBL1, MTMR12, CRYZL1, NDUFA8, PLAUR, TYSND1, POLR3C, CNOT9, GET4, STK26, CC2D1A, CPSF4, APOB, SGPP1, RPS21, SLC12A7, RSU1, PAXIP1, GSDMD, COPE, PAICS, TBL3, CYP1B1, POLR1D, EMC2, ABCC1, INTS8, EML4, OSBP, STAT2, PRC1, TMEM59, GNG4, MGST3, EHD2, DMAP1, YARS2, SELENOM, ATP5ME, GTF2F2, RMDN2, TMEM67, KTN1, SQOR, FAHD1, CHPF2, CD44, PPIH, SNX6, AP3D1, ANAPC1, HNRNPH3, PTBP3, STK10, ZMYM3, SLC9A1, CRIM1, FERMT1, CLPX, RRAS2, GTF3C4, TIMM22, EHBP1L1, SLC12A2, SEPHS1, TKT, NDUFB3, GLRX5, POLDIP3, GPAM, VAMP3, STK4, PIP4K2A, LAMTOR2, PYCR3, AGPAT2, MACROH2A1, GGH, RMC1, EIF2AK3, UGCG, CPSF2, MXRA7, ARF5, IRF5, MFN2, SLC4A7, EEF1A2, CAPZA2, BOLA3, CSTF3, SETD1A, CDH6, BIN1, RRAGA, MORC3, PPIL1, ADAMTS1, EPHB2, HEXA, RHEB, C15orf40, EHD1, TSC2, PTMA, MYL1, PAK1IP1, COX15, PDK1, SUGT1, POLR2B, MALT1, ARF6, ZBTB7A, NIP7, NMT1, MTM1, SLCO4A1, TIMP1, NUP205, SMPD4, GTPBP1, POGK, MEN1, MDK, NOL6, USP48, HARS1, XAB2, ANAPC7, VPS26A, BMPR2, AP1B1, PRKDC, RSL1D1, SORD, NUP155, M6PR, NEMP1, HTRA2, SDF4, RBM4, UGT1A6, GNAI3, NDST1, PLXNA3, SOAT1, KIF20A, SUMO1, LRP12, GNB2, MAPK1, SLC4A4, RALB, SLC1A4, COX6B1, ERP44, RMDN1, CLDND1, CHAF1A, SF3A2, TACO1, ACAA1, SNRPD3, PLXNA1, TRNT1, MYO6, EIF2S3, SLC5A3, PEBP1, SNRNP200, ANKRD50, ANXA3, ADGRG6, SEPTIN6, DNAJA2, PPWD1, TOR4A, SF3A1, CDK5RAP3, RANBP6, UBE2O, TGIF1, IGFBP7, B4GAT1, DDX39A, SORT1, SNRPN, RFXANK, DYSF, TGFB2, UTP6, SEPTIN2, SP2, QKI, PEDS1, NUP37, PSMD12, RPS29, SRP54, CDCP1, PTBP1, PSMD1, COA1, NUP188, SPATA20, UBE2L3, RND3, FAF1, FTL, ALDH1A3, CDC42EP1, MRPL53, GTPBP3, WDR45B, CAV2, ERH, BDH1, ELOB, BACC1, TFAM, ALDH5A1, BNIP3, MCTS1, SNRPA1, KDM1B, PHF5A, TFDP1, PELP1, AIMP2, YBEY, MMP14, HINT1, PLA2G15, SLC16A1, ANXA4, SLC7A5, PCLAF, BANF1, ADGRG1, PSMC3, XPOT, FADS3, TRAM1, FBXO28, RBM22, KAT2A, RCN1, NUP107, POLR2E, CYP51A1, PRDX5, ANAPC2, GET3, MYL12A, TFB1M, CDC16, SGSH, NRCAM, CD46, PSMA5, QTRT2, CNN2, PPIA, LRP8, DENR, RAB27A, RCOR3, AHSA1, ARL4C, NBN, SNRPF, AUH, DAPK1, HNRNPD, DNAJC3, DDX18, BTAF1, XPC, MACROD1, ACAP2, ITM2B, CAVIN3, PSTPIP2, CDK5, TMX4, TWNK, TNFSF10, NT5E, BCKDK, HELLS, ACTR8, GLG1, NRM, SSR4, MFGE8, L2HGDH, ALDH3B1, BSG

Column: 12967_2024_5021_MOESM6_ESM.xlsx-Sheet1-MCC
Genes (30): SF3A2, WDR18, TEX10, UTP4, PSMD12, HEATR1, NIP7, WDR75, PES1, PSMD1, PSMA5, UTP6, MFN2, NOL6, PAK1IP1, NOL11, ATP1B1, POLR1D, DDX39B, LSG1, PWP2, BMS1, RPS27A, PSMC5, RSL1D1, DDX18, ATP5MF, PELP1, TBL3, PSMC3

Column: 12967_2024_5021_MOESM6_ESM.xlsx-Sheet1-MNC
Genes (30): POLR2E, MFN2, CLPX, SNRPD3, ATP5MF, MRPL24, SUMO1, SNRPA1, EEF1G, RPS29, PTBP1, SNRPF, CD44, MAGOH, EEF1A1, NFKB1, HNRNPF, RPL13A, RPS20, POLR2B, SF3A2, FN1, PRPF19, RPS27A, PSMA1, ALYREF, DDX39B, MRPS11, RPL19, ATP1B1

Column: 12967_2024_5021_MOESM6_ESM.xlsx-Sheet1-Degree
Genes (30): MRPS11, NFKB1, PSMA1, SNRPA1, RPL19, PTBP1, RPS29, SUMO1, PSMC5, MFN2, CLPX, ATP5MF, RPL13A, SF3A1, SNRPD3, EEF1G, RPS27A, POLR2B, CD44, SNRPF, RPS20, POLR2E, FN1, EEF1A1, ATP1B1, PRPF19, SF3A2, MAGOH, DDX39B, ALYREF

Column: 12967_2024_5021_MOESM6_ESM.xlsx-Sheet1-EPC
Genes (30): ATP1B1, SF3B5, DDX39B, MFN2, MRPS11, XAB2, PHF5A, SF3A1, ALYREF, ATP5MF, SNRPA1, CLPX, BCAS2, SF3A2, RPL19, ILF2, PRPF19, RPS27A, EEF1A1, HNRNPF, SNRNP200, SNRPD3, SNRPF, EEF1G, POLR2B, PTBP1, RPS20, CTNNBL1, MAGOH, RPL13A

Column: 12967_2024_5021_MOESM6_ESM.xlsx-Sheet1-Closeness
Genes (30): RPS27A, PSMA5, PSMC5, RPS20, EEF1G, PSMC3, CD44, ATP1B1, CLPX, CUL1, MFN2, MAPK1, PRKDC, PTBP1, SNRPD3, DNMT1, RPL19, EEF1A1, RPL13A, SF3A2, PSMA1, POLR2B, RPS29, DDX39B, ATP5MF, MRPL24, NFKB1, SNRPF, SMAD3, FN1
